Paper: PMC13641987
Gene lists read by software from the paper's tables and supplementary files (Rummagene). Names were converted to human gene symbols, whatever the organism studied; row order is not kept.

Column: SupplementaryFile1.docx-3-Gene
Genes (24): CAPN3 COL4A5 FOXRED1 GJB6 HOGA1 IFT140 IL17RA JAG1 KANK2 KYNU LAMA1 OPLAH PHKB PKD1 PKP2 PLXNA2 SCN4A SETD1B TCF4 TENM4 TGM1 TRPM3 TTN UNC13D
